Paper: PMC6958677
Source: Rummagene, which extracts columns of genes from supplementary tables. Genes are given as human symbols even where the study used another organism, and not in the table's order.

Column: 12864_2020_Article_6461.nxml--Genes_Nearby
Caption: posterior probabilities of causalities (PPC) for individual variants and genes to identify candidates (Table **4**)  List of candidate genes with highest posterior probability of causality (PPC) and their minimum P-values for casualty (M_Causality) and GWAS (M_GWAS) associated with hypocalcemia (CALC), displaced abomasum (DSAB), ketosis (KETO), mastitis (MAST), metritis (METR), retained placenta (RETP) and cow livability and their tissue specific expressionPLXNA4FANCCNTM14PARP10LOC783947GCCOBL4MALSU1TMEM182LOC783493ABCC9ZFATLOC618463CCDC88CLOC101908667
Genes (13): ABCC9 CCDC88C FANCC GC KCNT2 LY6K NTM QDPR RUNDC3B TMEM182 ZFAT ZFP28 ZNF614

Column: 12864_2020_Article_6461.nxml--Gene
Genes (11): ABCC9 CCDC88C COBL FANCC GC MALSU1 NTM PARP10 PLXNA4 TMEM182 ZFAT

Column: 12864_2020_6461_MOESM3_ESM.docx-0-Gene
Caption: 20 promising candidate genes (Table 4) and a list of candidate variants (Additional file **3**)  Additional file 3. List of variants into genes with highest posterior probability of causality mostly associated with displaced abomasum (DSAB), ketosis (KETO), mastitis (MAST), metritis (METR), retained placenta (RETP) and cow livability
Genes (14): ABCB1 ABCC9 CCDC88C COBL DGAT1 FANCC GC MALSU1 NTM PARP10 PLXNA4 QDPR TMEM182 ZFAT
